Paper: PMC11932582
Source: Rummagene, which extracts columns of genes from supplementary tables. Genes are given as human symbols even where the study used another organism, and not in the table's order.

Column: as9-6-e545-s001.pdf-0-Marker
Genes (5): CCR7, CD8A, FOXP3, PTPRC, CD4
